Paper: PMC5379100
Gene lists read by software from the paper's tables and supplementary files (Rummagene). Names were converted to human gene symbols, whatever the organism studied; row order is not kept.

Column: ncomms14898.nxml--Gene
Caption: 10−8 from logistic regression, of which 18 SNPs were advanced to replication (Fig. 1, **Table 1**)  Major results from the FECD genome-wide association studyKANK4ATP1B1LAMC1CFHSLC25A22TCF4
Genes (6): ATP1B1, CFH, KANK4, LAMC1, SLC25A22, TCF4
